Gene lists read by software from the paper's tables and supplementary files (Rummagene). Names were converted to human gene symbols, whatever the organism studied; row order is not kept.

Genes (23): CCL11 CCL2 CCL3 CCL4 CCL7 CXCL10 CXCL12 CXCL8 CXCL9 IL10 IL13 IL15 IL16 IL17A IL2 IL33 IL4 IL5 IL6 IL7 IL9 MIF TNFSF13B
Column: jir-15-603.nxml--Cytokines
Caption: (area under the curve <0.7, P<0.05; Figure 2), and detailed parameters are given in **Table 3**  ROC results for ytokines in terms of SLIT efficacy (pg/mL)BAFFCCL2CCL7CCL11IFNγIL8IL10IL16IL33

Genes (8): CCL11 CCL2 CCL7 CXCL8 IL10 IL16 IL33 TNFSF13B
Column: jir-15-603.nxml--Unnamed_0
Caption: (area under the curve <0.7, P<0.05; Figure 2), and detailed parameters are given in **Table 3**  ROC results for ytokines in terms of SLIT efficacy (pg/mL)BAFFCCL2CCL7CCL11IFNγIL8IL10IL16IL33

Paper: PMC8803612
